Paper: PMC7373048
Gene lists read by software from the paper's tables and supplementary files (Rummagene). Names were converted to human gene symbols, whatever the organism studied; row order is not kept.

Column: mmc2.xlsx-Sheet1-Unnamed_1
Caption: as interacting with SARS-CoV-2 proteins, resulting in 295 high-confidence interactions (Figures 2 and S3A; **Table S1**)  Table S1SARS-CoV-2-Host Interactome List, Related to Figure 2
Genes (176): RAP1GDS1 COPB1 CDK4 NMD3 ABCF1 CDK12 KIF5B HERC1 BTAF1 URB2 CTCF PROCR RNF20 EDEM3 XPC CHD3 DCAF1 TXLNA FOXK1 ACTN2 MCUB TMUB1 SPART P3H3 NUP85 PDIA6 HYOU1 NDEL1 CAND1 RUFY3 MID2 UTP20 ELAVL1 PCNT PUM3 FANCI TES EXOC7 FYCO1 ATP5PO VDAC3 IPO11 B3GALT4 KIF2B XPO5 G3BP2 NXF1 GSPT2 IDH3B ERP44 VDAC2 PLOD1 KIF7 EXOC5 PRDX5 TANK ZFR HTT PHB1 RPAP1 RFWD3 CNBP UBTF FMR1 NKTR ATG9A RPN2 SURF4 OSGEP TPR ITPR2 PRDX4 EXOC4 PCM1 PPIB SIKE1 KIT VPS39 ALDH18A1 CSE1L PDIA4 ZYX TBK1 PTPRD RAB14 CRKL CNTRL ACLY COX5B PELO TTC17 PGK2 RAB13 MTCH2 ALG5 HK3 CHPF2 PHB2 COG4 ERO1A PIBF1 RPA2 REXO4 RUFY1 SRPK3 UGT8 HMOX2 SUMF2 MGAT2 CLIP1 GLYR1 SIL1 EDC4 GCN1 ATP5PD CNNM3 BICD1 MRM3 TOM1 MGAT1 ATR UCHL5 DCTN2 NDST1 STIM1 ITPR3 NIN LMNB1 PLOD2 TTC13 TRIP6 RNF40 HGH1 ALDOB FXR1 COX5A P4HB EXOC6 BLM DIS3 MKRN2 NKRF FAF2 MSH6 SRPRA VDAC1 ARFGEF2 DCTN1 LUZP1 GALK1 FXR2 NCF2 TAF2 CARM1 SNX5 DDX60 XPO1 H2AC25 PTCD3 TBL2 STUB1 NDE1 UMPS ELOA XPOT HMOX1 LLPH SPCS2 REEP5 ASCC3 CLCC1 XPO4 G3BP1 TFB1M PPIG TRAF2

Column: mmc2.xlsx-Sheet1-Unnamed_3
Caption: as interacting with SARS-CoV-2 proteins, resulting in 295 high-confidence interactions (Figures 2 and S3A; **Table S1**)  Table S1SARS-CoV-2-Host Interactome List, Related to Figure 2
Genes (282): NUP214 ABCB11 FMR1 FKBP10 PPIG SIL1 NDUFS1 COX5B TRIM59 DCTN2 HGH1 ATP5PB TRIP6 DNAJC7 FYCO1 TRAF2 PHB2 TMEM131 MSH6 VPS39 EDEM3 XPO1 URB1 GALK1 RAB14 CANX MYCBP2 ITPR2 STIM1 PELO PCYT1B P3H3 SERPINH1 GOLGB1 TPR HNRNPDL TBL2 ZC3H15 PSMC4 STOML2 NKTR CARM1 SRPK3 POLD1 TRMT2A ANKHD1 ATR UBTF FXR1 ERP44 SPCS2 EIF2B1 SLC1A5 TTC13 G3BP2 NDST1 CMAS BLM ATP5PO CCDC86 DCTN1 CNBP NIN FAF2 ARFGEF2 TXLNA CNNM3 EXOC6 CDK4 EIF2S2 PHB1 NUP85 UCHL5 TAF2 GCN1 RUFY1 TMEM43 TXNDC16 TBK1 COPB1 RAB13 HMOX1 CEP250 ATG9A PGK2 EIF4H REEP5 MOV10L1 HECTD1 ATP1B1 ACLY HERC1 G3BP1 ASCC3 SUMF2 TOM1 MRM3 FXR2 UTP20 KIF2B FANCI MID2 NUP133 NXF1 CHPF2 DNAJB4 AASDHPPT VDAC2 DPY19L2 RNF20 LMNB1 TARS2 POLR1B CEP135 PLOD2 CAMSAP1 UGGT2 TIMELESS SEL1L MIA3 PCNT TBC1D15 RNF40 ZFR TFB1M FOXK1 XPOT NDE1 MKRN2 CCDC22 PDIA4 ERC1 COX4I1 RFWD3 RCHY1 CEP131 MACROH2A2 UGGT1 GLYR1 HTT SERPINB6 TBC1D1 CDK12 SURF4 TXNDC5 EXOC7 ALG5 TBC1D9 KIF7 CPD ALDH18A1 MTHFD1 ZYX DCAF1 RAD23A DDX60 TTC17 RAE1 HK3 SH3GL3 DNAJB5 RANBP6 MTCH2 RABEP1 HYOU1 REXO4 GOLGA3 GTF2F2 RARS2 SPTLC1 IMMT ERO1A ELAVL1 DIS3 HS6ST3 HNRNPA3 NMD3 PIBF1 CSE1L P4HB MAN1A1 PUM3 ABCF1 COX5A TES ATP5PD HMOX2 CKB HSPA4 UBE2J1 GLT8D1 VDAC1 PRDX5 PTPRD PCM1 PDIA6 CAVIN1 LMAN2L ELOA ALDH7A1 MGAT1 RBMXL3 AARS1 LUZP1 EXOC4 ATP5F1C TK1 XPO5 CLCC1 PCMT1 URB2 NKRF PPIB GIGYF2 GOLGA5 EXOC5 SRPRA BICD1 KIT PPP2R2C HNRNPUL2 CRKL ARL6IP6 OSGEP PROCR KIF5B ATP2A3 RUFY3 GALNT2 STUB1 NCF2 SNX5 SIGMAR1 CNTRL TMUB1 UMPS MYO18A FUCA2 IGF2BP2 EDC4 VDAC3 RAP1GDS1 XPC ACTN2 AFG2B HSPA4L PRKCSH ERLIN2 PRDX4 BTAF1 CAND1 NDEL1 TXNDC11 CHD3 GSPT2 XPO4 ITPR3 SPART IPO11 FAM120A CTCF SIRT5 SIKE1 NUP155 COG4 CLIP1 LLPH MGAT2 ERLEC1 RNH1 MCUB DNAJC11 CCDC186 PLOD1 RPN2 TANK PTCD3 UGT8 IDH3B RPAP1 ARMCX3 ALDOB
